Source: Rummagene, which extracts columns of genes from supplementary tables. Genes are given as human symbols even where the study used another organism, and not in the table's order.

Genes (245): P2RX1, CASP1, LIMK1, FOS, PLAT, ADCY6, IL15RA, RELA, CDH5, VAV1, XYLT2, MYL2, SPHK1, MARCKS, TOLLIP, CASP3, FOXO3, PROS1, C5AR1, MMP2, MSN, C8G, KNG1, RFXANK, BCL10, STAT1, CIITA, PRKCD, ESAM, GAB2, ORAI1, MYO10, RASGRP3, LCP2, ITGA2, CD8B, AZI2, RIPK3, VCL, GZMB, CALR, MMP9, GRB2, GSK3B, BDKRB2, CFD, CGAS, ADCY8, SHC1, GP5, TBK1, F5, NFYB, F8, TFPI, PLAUR, GNB5, C8A, TLR5, CCL20, NLRX1, GNAQ, PAK4, C1QC, CARD11, PTGIR, RAP1B, TBXA2R, TRAF2, CBL, JUN, C3, CD59, ITK, CTSB, CPB2, GP1BB, GNA13, CCL11, CTSL, BLNK, RHOA, WASF1, PLAU, PTPN11, CREB1, ARPC5, F10, ICAM1, VAMP8, AMPH, TANK, PLCG2, MAPK8, F7, ARHGEF1, IL12B, RIPK2, RAC1, CD8A, HCK, ADCY9, NFKB1, CDC42, CTSK, ARPC2, GP1BA, JAM2, CTNNB1, ADCY3, SRC, CCL28, JAM3, NFYA, WAS, VASP, NFKBIA, C9, STIM1, CDK4, IL1B, SHC2, DLG1, MYD88, C7, NFYC, TRADD, FGA, TRIP6, LGMN, CD3E, PSME3, NCK1, F2, STAT5B, ROCK1, ITGB2, PROC, IFNAR1, TRAF6, OCLN, VWF, CD247, EZR, B2M, CXCR4, GSN, PLG, CCR9, ATG5, CCL13, P2RY1, MALT1, MYLK, DOCK2, TIAM1, ARHGAP35, P2RY12, XCR1, BTK, NCR2, SIKE1, CCR6, F9, CARD9, FCER1G, CANX, SHC3, PXN, VCAM1, GNAS, PDPK1, CFI, ARHGAP5, CTNND1, PARD3, RASGRP2, ITPR1, C1QA, CCR7, SH3BP2, ZAP70, TIRAP, PAK2, CD244, ITGB3, PRF1, PIGR, TICAM1, IRAK1, CFL1, FYN, ITGAM, CCR8, TBKBP1, PSME1, C4A, GNB2, C6, STAT3, CFB, RASGRP1, TAPBP, CASP8, MASP2, ITGA2B, NFKBIE, PSTPIP1, FGG, MAP9, HSPA4, TLR3, WASF2, PRKCI, TLR8, FGB, PREX1, ADCY1, ADCY2, ITGB1, IL12A, RAP1A, ITGA4, AKT1, TLR7, GSK3A, PSME2, CCR2, PLCG1, ATG12, BRAF, ARPC3, A2M, TLR4, MEFV, JAK3, C5, SYK, C8B, ROCK2, NCR1, PIKFYVE, WASF3, SNAP23, JAK2
Column: pone.0152572.s005.xls-immune_realted_pathway-gene_symbol
Caption: pathways, KO terms, putative functions, and expression of these immune-related genes are summarized in **S1 Table**  Detailed annotation information for immune-related genes.(Included in a separate Excel file)(XLS)  Click here for additional data file

Paper: PMC4809619
